Gene lists read by software from the paper's tables and supplementary files (Rummagene). Names were converted to human gene symbols, whatever the organism studied; row order is not kept.

Genes (34): C3, ACKR2, F7, CD80, C12orf57, F8, PLEKHM1, C9, CENPX, F11, F9, C4A, C6orf47, ARHGEF15, C2, C7, F10, DIO2, F2, MAB21L3, NDUFA2, TWF1, UBA7, SEMA4D, ENPP3, BAG6, F3, F5, ATP5PF, CLIC1, GPANK1, C6, C5, MSH5
Column: ADVS-9999-e76198-s001.docx-1-Number; ADVS-13-e76198-s001.docx-1-Number

Paper: PMC13336379
